Paper: PMC11618686 (part 3 of 12)
Source: Rummagene, which extracts columns of genes from supplementary tables. Genes are given as human symbols even where the study used another organism, and not in the table's order.

Column: 42003_2024_7289_MOESM4_ESM.xlsx-Fig_1c_7_xls-names
Genes (2390): AAK1 AARS1 ABCA7 ABCB9 ABHD17A ABHD2 ABHD5 ABI3 ABTB1 ACAA1 ACAP1 ACAP2 ACAT1 ACBD6 ACIN1 ACO2 ACSL1 ACSL4 ACSS1 ACTB ACTG1 ACTN1 ACTN4 ACTR2 ACTR3 ADA2 ADAM10 ADAM8 ADAR ADD1 ADGRE2 ADGRE5 ADGRG3 ADIPOR1 ADISSP ADK ADM ADPGK ADSS2 AGA AGO4 AGTPBP1 AGTRAP AHCTF1 AHNAK AIF1 AIM2 AK3 AKAP13 AKAP17A AKAP9 AKIRIN1 AKIRIN2 AKNA AKR1A1 AKT1 ALDH2 ALG13 ALG14 ALG5 ALOX5 ALOX5AP ALPK1 ALPL AMBRA1 AMD1 AMPD2 ANAPC16 ANAPC5 ANKIB1 ANKRD13A ANKRD13D ANKRD17 ANKRD28 ANKRD36 ANKRD36B ANKRD36C ANKRD44 ANKRD49 ANP32A ANP32E ANPEP ANXA1 ANXA11 AOAH AP1S2 AP2M1 AP2S1 AP3B1 AP3S1 APAF1 APBB1IP APH1A APLP2 APMAP APOBEC3A APOBEC3C APOBR APOL2 APOL6 APRT AQP3 AQP9 AQR ARAP1 ARAP2 ARF1 ARF3 ARF4 ARF5 ARF6 ARFGEF2 ARFIP1 ARHGAP15 ARHGAP25 ARHGAP26 ARHGAP27 ARHGAP30 ARHGAP4 ARHGAP45 ARHGAP9 ARHGDIA ARHGDIB ARHGEF2 ARHGEF40 ARID1A ARID1B ARID2 ARID5B ARL1 ARL4C ARL6IP5 ARL8A ARLN ARMCX3 ARPC1B ARPC2 ARPC3 ARPC4 ARPC5 ARRB2 ARRDC3 ASAH1 ASAP1 ASB3 ASCC3 ATF4 ATF6 ATF7IP2 ATG16L2 ATG3 ATG5 ATM ATOSA ATOX1 ATP11B ATP1A1 ATP2A2 ATP2B1 ATP5F1A ATP5F1D ATP5F1E ATP5MC1 ATP5MC2 ATP5MC3 ATP5MG ATP5MJ ATP5PF ATP5PO ATP6AP2 ATP6V0B ATP6V0D1 ATP6V0E1 ATP6V1A ATP6V1B2 ATP6V1E1 ATP6V1F ATP6V1G1 ATP8A1 ATP8B2 ATP9B ATR ATXN1 B2M B4GALT1 B4GALT3 B4GALT5 B9D1 BACH1 BAK1 BANF1 BANK1 BASP1 BAX BAZ1A BAZ2B BBLN BBX BCAP31 BCL10 BCL2 BCL2A1 BCL2L11 BCL3 BCL6 BDP1 BECN1 BEST1 BET1 BHLHE41 BICD1 BID BIK BIN2 BIRC6 BLNK BLOC1S1 BLOC1S2 BLVRA BLVRB BNIP2 BNIP3L BOD1L1 BORCS5 BRAF BRCC3 BRD2 BRD4 BRD8 BRI3 BRK1 BROX BSG BST1 BTBD1 BTG1 BTG2 BTNL8 BUD23 BUD31 BZW1 C11orf21 C11orf24 C16orf54 C19orf38 C1orf162 C5AR1 C6orf62 C9orf72 C9orf78 CAAP1 CAB39 CACUL1 CADM1 CALCOCO1 CALCOCO2 CALM1 CALM2 CALM3 CALU CAMK2G CAMLG CAND1 CANX CAP1 CAPG CAPN7 CAPNS1 CAPZA1 CAPZA2 CAPZB CARD11 CARD16 CARD19 CARD8 CARS2 CASC3 CASP1 CASP10 CASP3 CASP4 CASP8 CAST CAT CAV1 CBL CBX1 CCAR1 CCDC167 CCDC28A CCDC32 CCDC59 CCDC88B CCDC91 CCL3 CCL4 CCL5 CCNC CCND3 CCNDBP1 CCNG2 CCNH CCNI CCNK CCNL1 CCR1 CCR2 CCSER2 CCT8 CD14 CD2 CD247 CD27 CD300A CD300E CD300LF CD302 CD33 CD36 CD37 CD38 CD3D CD3E CD3G CD4 CD44 CD46 CD48 CD52 CD53 CD55 CD58 CD63 CD68 CD69 CD7 CD74 CD79A CD81 CD82 CD86 CD93 CD96 CD99 CDA CDC123 CDC16 CDC25B CDC42 CDC42EP3 CDC42SE1 CDC42SE2 CDK11B CDK13 CDK2AP2 CDK5RAP1 CDK6 CDKN2D CDR2 CDS2 CEACAM21 CEACAM3 CEBPB CEBPD CENPC CEP128 CEP63 CEP83 CEP85L CEP97 CERT1 CFD CFL1 CFLAR CFP CHAC2 CHCHD10 CHCHD2 CHCHD3 CHD1 CHD2 CHD3 CHMP1A CHMP1B CHMP2A CHMP2B CHMP3 CHMP4B CHMP5 CHP1 CHPF CHRAC1 CHST15 CHURC1 CIB1 CIMAP1B CIRBP CIRSR CISD2 CISD3 CKAP4 CKLF CLASP2 CLEC12A CLEC2B CLEC2D CLEC4E CLEC7A CLIC1 CLIC4 CLINT1 CLMB CLPTM1L CLTB CMC1 CMIP CMTM2 CMTM3 CMTM6 CNBP CNIH4 CNN2 CNOT1 CNOT4 CNOT6L CNOT7 CNP CNPPD1 CNPY2 CNPY3 CNST COBLL1 COG5 COMMD1 COMMD10 COMMD3 COMMD6 COMT COPA COPB1 COPB2 COPE COPZ1 COQ10B CORO1A CORO1B CORO1C COTL1 COX4I1 COX5A COX5B COX6A1 COX6C COX7A2 COX7B COXFA4 CPD CPEB4 CPNE3 CPNE5 CPPED1 CPQ CPSF6 CPVL CR1 CRADD CRBN CREB1 CREB3L2 CREB5 CREBBP CREBRF CREG1 CRELD2 CRTAP CRTC3 CRYBG1 CSF1R CSF2RA CSF2RB CSF3R CSGALNACT2 CSK CSNK1D CSNK1G2 CSRNP1 CST3 CST7 CSTA CSTB CTBP1 CTBP2 CTBS CTDSP1 CTDSP2 CTDSPL2 CTNNA1 CTSA CTSB CTSC CTSD CTSS CTSW CTSZ CUL3 CUL5 CUTA CUX1 CWC15 CWC22 CWC25 CWF19L2 CX3CR1 CXCL16 CXCL8 CXCR1 CXCR2 CXCR4 CXXC5 CXorf38 CYB5R3 CYB5R4 CYBA CYBB CYCS CYP4F3 CYRIA CYRIB CYSTM1 CYTH4 DAD1 DAP DAPP1 DAZAP2 DBF4 DBI DBNL DCP2 DCPS DDB1 DDHD1 DDIT3 DDIT4 DDOST DDX21 DDX24 DDX3X DDX5 DDX6 DDX60L DEDD2 DEGS1 DEK DENND10 DENND1B DENND3 DENND4A DENND5A DENND5B DERL1 DERL2 DERL3 DGAT2 DGKA DGLUCY DHRS7 DICER1 DLG1 DMXL2 DNAJA1 DNAJB1 DNAJB11 DNAJB6 DNAJC1 DNAJC13 DNAJC15 DNAJC3 DNAJC8 DNPH1 DNTTIP1 DNTTIP2 DOCK10 DOCK11 DOCK5 DOK2 DOK3 DPEP2 DPH3 DPYD DPYSL2 DRAP1 DTX3L DUSP1 DUSP23 DUSP5 DUSP6 DYM DYNC1H1 DYNC1LI1 DYNLL1 DYNLL2 DYNLT1 DYSF E2F5 EAF2 EAPP EBAG9 ECE1 EDEM1 EDF1 EEF1A1 EEF1D EEF1E1 EFHD2 EFR3A EGLN1 EGR1 EHBP1L1 EHD1 EID1 EIF1 EIF1B EIF2AK2 EIF2AK3 EIF2S2 EIF3A EIF3J EIF4E2 EIF4E3 EIF4EBP2 EIF4G2 EIF5 EIF5B ELF1 ELF2 ELL ELL2 ELMO1 ELOB ELOVL1 ELOVL5 ELP2 ELP4 EMC3 EMC7 EMILIN2 EML4 EMP3 ENAM ENO1 ENSA ENTPD4 EP300 EP400 EPRS1 EPSTI1 ERBIN ERC1 ERGIC1 ERGIC3 ERH ERLEC1 ERO1B ERP29 ERP44 ESYT2 ETS2 EVI2A EVI2B EXOC4 FAAP20 FABP5 FAF1 FAM107B FAM111A FAM120A FAM133B FAM174C FAM32A FAM3C FAM50A FAM53C FAM89B FAM8A1 FAS FASTKD2 FAU FBH1 FBRS FBXL5 FBXO11 FBXO3 FCER1G FCGR1A FCGR2A FCGR3A FCGR3B FCGRT FCHSD2 FCMR FCN1 FCRL5 FDX1 FERMT3 FES FFAR2 FGD3 FGFBP2 FGL2 FGR FKBP11 FKBP15 FKBP1A FKBP2 FKBP3 FKBP8 FLII FLNA FLOT1 FLOT2 FMNL1 FMR1 FNDC3A FOS FOSL2 FOXO1 FOXO3 FPR1 FPR2 FRAT2 FRYL FTH1 FTL FTSJ1 FUBP1 FURIN FUS FUT8 FXYD5 FYB1 FYN FYRD1 G0S2 G6PD GAA GAB2 GABARAPL1 GABARAPL2 GADD45B GALNT2 GAPT GAS7 GATAD2A GBP1 GBP2 GBP4 GBP5 GCA GDE1 GDI1 GDI2 GEMIN7 GFPT1 GGH GGNBP2 GID8 GIGYF2 GIMAP1 GIMAP2 GIMAP4 GIMAP6 GIMAP7 GIMAP8 GIT2 GK GLCCI1 GLG1 GLIPR1 GLIPR2 GLS GLT1D1 GLTP GLUL GLYR1 GMDS GMFG GMIP GMPPA GMPPB GMPR2 GNA13 GNAI2 GNAI3 GNAQ GNB1 GNB2 GNG5 GNG7 GNL3 GNLY GNS GOLGA2 GOLGA3 GOLGA4 GOLGA7 GOLGA8A GOLGA8B GOLGB1 GOLM2 GOLT1B GORASP2 GOSR2 GPATCH4 GPATCH8 GPCPD1 GPR108 GPR65 GPRC5D GPRIN3 GPSM3 GPX1 GPX4 GRAMD1A GRB2 GRINA GRK2 GRK6 GRN GRPEL1 GSN GSPT1 GSTK1 GSTO1 GSTP1 GTF2F1 GUK1 GUSB GZMA GZMB GZMH GZMM H1-2 H2AC6 H2AZ2 H3-3A H3-3B HACD4 HADHA HAX1 HBA1 HBA2 HBB HCAR3 HCK HCLS1 HCST HDAC1 HDGF HDLBP HEATR5B HEBP2 HELB HELZ HERC1 HERC2 HERC4 HERPUD1 HEXB HGS HHEX HIBCH HIF1A HINT1 HINT2 HIPK1 HIPK2 HIPK3 HK1 HK3 HLA-A HLA-B HLA-C HLA-DMA HLA-DMB HLA-DPA1 HLA-DPB1 HLA-DQA1 HLA-DQA2 HLA-DQB1 HLA-DRA HLA-DRB1 HLA-E HLA-F HM13 HMGB2 HMGN2 HMOX1 HMOX2 HNRNPA0 HNRNPA2B1 HNRNPC HNRNPDL HNRNPF HNRNPH1 HNRNPH2 HNRNPH3 HNRNPK HNRNPU HNRNPUL1 HP1BP3 HPF1 HPS1 HRH2 HSBP1 HSD17B11 HSP90AA1 HSP90B1 HSPA13 HSPA1A HSPA5 HSPA9 HSPB1 HTATIP2 HVCN1 HYCC2 HYOU1 IBTK ICAM1 ICAM3 ID2 IDE IDH2 IDH3B IDI1 IDS IER2 IER3 IER5 IFI16 IFI27L1 IFI44 IFI44L IFI6 IFIH1 IFIT1 IFIT2 IFIT3 IFITM1 IFITM2 IFITM3 IFNAR1 IFNGR1 IFNGR2 IFRD1 IGF1 IGF2R IGLL5 IGSF6 IK IKBIP IKZF3 IKZF5 IL10RA IL13RA1 IL16 IL17RA IL1B IL1R2 IL1RN IL2RG IL32 IL4R IL6R IL6ST IL7R ILK IMPA2 IMPDH1 ING2 INO80 INPP4A INTS12 IQCB1 IQGAP1 IQSEC1 IRAG2 IRAK3 IRF1 IRF2 IRF2BP2 IRF4 IRS2 ISG15 ISG20 ISOC2 ITCH ITFG1 ITGA4 ITGAM ITGAX ITGB1 ITGB2 ITGB7 ITM2B ITM2C ITPK1 ITPR2 ITSN2 IVNS1ABP JAK1 JAK2 JAK3 JAML JARID2 JCHAIN JMJD1C JMJD6 JPT1 JUN JUNB JUND KANSL1 KAT6B KATNBL1 KCNAB2 KCNE3 KCNJ15 KCTD12 KDELR1 KDELR2 KDM1B KDM3B KDM4C KDM5A KDM5D KDM6A KDM6B KIAA0232 KIF13B KLF10 KLF12 KLF2 KLF3 KLF4 KLF6 KLHL14 KLHL24 KLHL5 KLRB1 KLRD1 KMT2A KMT2E KPNA3 KPNA4 KPNB1 KRR1 KTN1 KXD1 LACTB LAIR1 LAMP1 LAMP2 LAMTOR1 LAMTOR3 LAMTOR4 LAMTOR5 LAP3 LAPTM4A LAPTM5 LARP1B LARP4 LARP7 LASP1 LAT2 LAX1 LBH LBR LCK LCORL LCP1 LCP2 LDLRAP1 LENG8 LEPROT LEPROTL1 LGALS1 LGALS2 LGALS3 LGALS9 LILRA1 LILRA2 LILRA5 LILRA6 LILRB2 LILRB3 LIMD1 LIMD2 LIMK2 LIPA LITAF LMAN1 LMAN2 LMNB1 LMO2 LONP2 LPAR6 LPCAT2 LPGAT1 LPIN2 LRBA LRP1 LRP10 LRRC25 LRRC59 LRRFIP1 LRRK2 LSM10 LSM14A LSM4 LSM6 LSP1 LST1 LTA4H LTB LUC7L3 LY6E LY86 LY96 LYAR LYN LYPLA2 LYSMD2 LYST LYZ M6PR MACF1 MACO1 MACROH2A1 MAFB MAGED1 MAN1A1 MAN1A2 MAN2A1 MANEA MANF MAP1LC3B MAP2K2 MAP2K3 MAP3K11 MAP3K3 MAP3K8 MAP4K4 MAP7D1 MAPK1 MAPK14 MAPK8 MAPKAPK2 MAPKAPK3 MAPRE1 MARCKS MARF1 MARK2 MAST3 MAT2B MAX MBD2 MBD4 MBD5 MBD6 MBNL2 MBOAT7 MBP MCEE MCL1 MCMBP MCPH1 MCRIP1 MCTS1 MCUR1 MEAF6 MED13L MED15 MED25 MED28 MED4 MED6 MEF2C MEF2D MEFV MEGF9 MEI1 MESD METTL16 METTL9 MFF MFSD1 MGAM MGAT1 MGRN1 MGST3 MIA2 MIB1 MICU1 MICU2 MID1IP1 MIDN MIEN1 MIER1 MIF MIF4GD MKNK1 MKNK2 MKRN1 MLEC MLF2 MLKL MLLT10 MLX MME MMP25 MNDA MOB1A MOB3A MOGS MON2 MORF4L1 MOSPD2 MPEG1 MPP1 MPPE1 MPZL1 MRFAP1 MRPL22 MRPL23 MRPL40 MRPL51 MRPL52 MRPL54 MRPS14 MRPS31 MRPS33 MRPS7 MS4A1 MS4A6A MS4A7 MSH3 MSI2 MSL1 MSL3 MSN MSRB1 MSRB2 MT-ATP8 MT-CO1 MT-CO2 MT-CO3 MT-CYB MT-ND4 MT-ND4L MT-ND5 MT2A MTDH MTHFD2 MTMR14 MTPN MTR MTREX MVP MX1 MX2 MXD1 MYADM MYBL2 MYCBP2 MYD88 MYDGF MYH9 MYL12A MYL12B MYL6 MYL6B MYO1D MYO1F MYO1G MYO9B MZB1 MZT2B N4BP1 N4BP2 NAA15 NAAA NABP1 NADK NAE1 NAGK NAMPT NANS NAP1L1 NAP1L4 NAPA NARF NBAS NBEAL2 NBN NCBP3 NCF1 NCF2 NCF4 NCOA1 NCOA3 NCOA4 NCOR2 NDEL1 NDFIP1 NDUFAB1 NDUFAF3 NDUFB11 NDUFB4 NDUFB8 NDUFC2 NDUFS6 NDUFS8 NECAP2 NEDD9 NFAM1 NFE2 NFE2L2 NFIL3 NFKB1 NFKBIA NFKBIZ NGLY1 NHERF1 NHSL2 NIBAN1 NIN NINJ1 NIPAL3 NKG7 NKTR NME1 NMI NOP10 NOP53 NOP58 NOPCHAP1 NOSIP NOTCH1 NOTCH2 NPC2 NPEPPS NPL NPTN NQO2 NR1H2 NR2C1 NR3C1 NRBF2 NRDC NSFL1C NSMCE2 NT5C2 NT5DC2 NUB1 NUCB2 NUCKS1 NUDC NUDT16 NUFIP2 NUGGC NUMB NUP210 NUP214 NUP50 NUP88 NUS1 NXPE3 OAZ1 OAZ2 ODF2L OGA OGFR OGFRL1 OGT OOEP ORAI1 ORAI2 OSBPL10 OSBPL11 OSBPL8 OSCAR OSER1 OST4 OSTC OSTF1 OTUB1 OXCT1 OXR1 P2RX1 P2RY13 P2RY8 P4HB PABPC1 PABPC4 PACSIN2 PADI4 PAFAH1B1 PAG1 PAICS PAIP2 PAK1 PAK2 PAN3 PANK2 PARM1 PARP1 PARP14 PARP9 PARVG PATL2 PAXX PCBP1 PCBP2 PCED1B PCF11 PCIF1 PCM1 PCMTD1 PCSK7 PDCD10 PDE3B PDE4B PDIA3 PDIA4 PDIA5 PDIA6 PDK1 PDLIM1 PDLIM2 PDLIM7 PDS5A PDSS2 PDXDC1 PEBP1 PECAM1 PELI1 PERP PFDN5 PFN1 PGD PGGHG PGK1 PGLS PGM3 PHACTR1 PHC2 PHF1 PHF11 PHF12 PHF14 PHF20 PHF20L1 PHF21A PI4KA PIAS1 PIBF1 PICALM PIEZO1 PIGT PIK3AP1 PIK3C2A PIK3CD PIK3IP1 PILRA PIM2 PIM3 PIN1 PIP4P2 PISD PITPNA PITPNC1 PJA2 PKHD1L1 PKM PKN1 PKN2 PLAAT2 PLAC8 PLAUR PLBD1 PLCB2 PLEK PLEKHB2 PLEKHO1 PLIN2 PLIN3 PLP2 PLPP5 PLSCR1 PLXDC2 PLXNB2 PLXNC1 PNOC PNPLA2 PNPLA8 PNRC1 PNRC2 POLB POLE4 POLR2G POLR2J POLR2L POLR3GL POU2AF1 POU2F2 PPA1 PPA2 PPCS PPDPF PPHLN1 PPIA PPIB PPID PPIF PPM1F PPP1CA PPP1R10 PPP1R11 PPP1R15A PPP1R15B PPP1R16B PPP1R18 PPP1R2 PPP1R9B PPP2R5A PPP3CA PPP3CC PPP4C PPP4R1 PPP4R2 PPP6C PPP6R3 PPT1 PRAM1 PRCP PRDM1 PRDM15 PRDX1 PRDX2 PRDX3 PRDX4 PREB PRELID1 PREX1 PRF1 PRKACA PRKAR1A PRKCB PRKCD PRKCH PRMT1 PRMT2 PRMT2IP PROK2 PRPF40A PRR13 PRRC1 PSAP PSD4 PSEN1 PSMA2 PSMA3 PSMA5 PSMA7 PSMB2 PSMB3 PSMB7 PSMB8 PSMB9 PSMC2 PSMD14 PSMD4 PSME1 PSME4 PSTPIP1 PSTPIP2 PTAFR PTBP3 PTEN PTGS2 PTMA PTP4A2 PTPN12 PTPN18 PTPN6 PTPRC PTPRE PTPRJ PTTG1 PTTG1IP PUM1 PXK PXN PYCARD PYGL PYURF QKI QPCT R3HCC1L R3HDM1 R3HDM4 RAB10 RAB11A RAB11FIP1 RAB14 RAB18 RAB1B RAB21 RAB27A RAB30 RAB31 RAB32 RAB35 RAB3D RAB3GAP1 RAB5A RAB5B RAB5C RAB5IF RAB7A RAB8A RABAC1 RABGAP1L RABGGTB RAC1 RAC2 RAD17 RAD21 RAF1 RALB RALBP1 RALGAPA1 RAP1A RAP1GDS1 RAP2B RAP2C RAPGEF1 RARA RASA2 RASA3 RASGRP1 RASGRP2 RASGRP3 RASGRP4 RASSF2 RASSF3 RASSF4 RASSF5 RBBP4 RBCK1 RBIS RBL2 RBM22 RBM23 RBM26 RBM39 RBM47 RBM8A RBMS1 RBP7 RBPJ RCOR1 RCSD1 RDX REL RELA RESF1 RETN RETREG2 REV3L REX1BD REXO2 RFC1 RFLNB RFTN1 RGL2 RGS1 RGS10 RGS14 RGS18 RGS19 RGS2 RHBDF2 RHOA RHOC RHOG RHOH RHOT1 RIF1 RIGI RILPL2 RIN3 RIOK3 RIPK2 RIPOR2 RIT1 RNASET2 RNF10 RNF11 RNF115 RNF13 RNF130 RNF141 RNF145 RNF149 RNF166 RNF167 RNF19A RNF19B RNF213 RNF24 RNF38 RNF44 RNGTT RNH1 RNPEP ROCK1 ROMO1 RORA RPAP2 RPL11 RPL13 RPL13A RPL14 RPL15 RPL18 RPL19 RPL21 RPL22L1 RPL23 RPL23A RPL26 RPL27 RPL30 RPL31 RPL32 RPL34 RPL36AL RPL37 RPL38 RPL39 RPL41 RPL5 RPL6 RPL7A RPL9 RPLP0 RPLP2 RPN1 RPN2 RPS12 RPS14 RPS15 RPS18 RPS19BP1 RPS2 RPS20 RPS21 RPS23 RPS25 RPS27 RPS27A RPS27L RPS28 RPS29 RPS3 RPS3A RPS6 RPS6KA1 RPS7 RPS9 RRBP1 RSBN1L RSL1D1 RTF2 RTN3 RTN4 RUBCNL RUNX1 RXRA RYBP S100A10 S100A11 S100A12 S100A4 S100A6 S100A8 S100A9 S100P S1PR4 SAFB SAMD9 SAMHD1 SAMSN1 SAP18 SAP30BP SAR1B SARAF SASH3 SAT1 SBDS SBF2 SBNO2 SCAF11 SCAMP3 SCAPER SCARB2 SCFD1 SCIMP SCLT1 SCNM1 SCPEP1 SDC1 SDCBP SDF2 SDF2L1 SEC11C SEC13 SEC14L1 SEC23A SEC23B SEC24A SEC24D SEC31A SEC61A1 SEC61B SEC61G SEC63 SECTM1 SEL1L SEL1L3 SELENOF SELENOI SELENOS SELENOW SELL SELPLG SEMA4D SENP6 SEPTIN7 SERINC1 SERINC3 SERP1 SERPINA1 SERPINB1 SERPINB6 SERPINB9 SET SETD2 SETX SF1 SF3A1 SF3B1 SF3B2 SF3B4 SF3B6 SFI1 SFPQ SFXN1 SGK1 SGMS1 SH2B3 SH2D3C SH3BGRL SH3BGRL3 SH3BP2 SH3BP5 SH3GLB1 SH3KBP1 SHISA5 SHKBP1 SHMT2 SHOC2 SHPRH SHTN1 SIDT1 SIGIRR SIGLEC10 SIK3 SIL1 SIPA1 SIRPA SIRPB1 SIRT7 SKAP1 SKAP2 SKIC3 SKIL SKP1 SLA SLAIN2 SLAMF1 SLAMF7 SLC11A1 SLC12A6 SLC15A3 SLC15A4 SLC16A3 SLC16A7 SLC17A9 SLC1A4 SLC25A36 SLC25A37 SLC25A39 SLC25A4 SLC25A42 SLC25A5 SLC25A6 SLC2A3 SLC2A5 SLC30A7 SLC31A2 SLC35B1 SLC35F2 SLC38A1 SLC38A5 SLC43A2 SLC44A1 SLC44A2 SLC4A7 SLC6A6 SLC71A2 SLC7A7 SLC8A1 SLCO3A1 SLK SLU7 SMAP2 SMARCA5 SMARCB1 SMC4 SMC6 SMCHD1 SMCO4 SMIM14 SMNDC1 SMU1 SNAP23 SND1 SNN SNRPA1 SNRPD2 SNU13 SNX10 SNX17 SNX18 SNX2 SNX20 SNX27 SNX29 SNX3 SNX6 SOD2 SON SORL1 SOS1 SOS2 SP1 SP100 SP110 SP3 SPAG9 SPART SPATS2 SPCS1 SPCS2 SPCS3 SPEN SPG21 SPI1 SPIDR SPOPL SPSB3 SPTLC2 SQOR SQSTM1 SRA1 SRGN SRI SRM SRP14 SRP19 SRP54 SRP68 SRP72 SRPK1 SRPRA SRPRB SRRM1 SRSF11 SRSF5 SSNA1 SSPN SSR1 SSR2 SSR3 SSR4 SSU72 ST13 ST6GAL1 ST6GALNAC4 ST8SIA4 STAG1 STAG2 STAP1 STARD3NL STAT1 STAT2 STAT3 STAT4 STAT5B STAT6 STEAP4 STK10 STK17A STK17B STK24 STK40 STMP1 STOML2 STRBP STT3A STT3B STUB1 STX10 STX11 STX16 STX3 STX4 STX5 STX7 STXBP2 STXBP3 SUB1 SUCLG2 SULF2 SULT1A1 SUMO1 SUN2 SUPT16H SUPT20H SUPT4H1 SUSD6 SVIL SYAP1 SYF2 SYK SYNE1 SYNE2 SYVN1 SZRD1 TACC3 TADA3 TAF13 TAF7 TAF9 TAGAP TAGLN2 TALDO1 TAOK1 TAP1 TAPBP TASOR TAX1BP1 TBC1D1 TBC1D10C TBC1D14 TBC1D22A TBC1D5 TBCB TBCC TBK1 TBL1X TBL1XR1 TBXAS1 TCEA1 TCERG1 TCF12 TCF3 TCF4 TCIRG1 TDP2 TENT5C TERF2IP TES TET2 TFEC TFRC TGFB1 TGFBI TGFBR2 TGOLN2 THEMIS2 THRAP3 TIFA TIMCC TIMM17A TIMM8B TIMP1 TIMP2 TIPE2 TKT TLE3 TLE4 TLK1 TLN1 TLR1 TLR2 TLR4 TLR8 TMA7 TMBIM1 TMCO1 TMED10 TMED2 TMED3 TMED9 TMEM123 TMEM127 TMEM154 TMEM156 TMEM160 TMEM167B TMEM208 TMEM219 TMEM258 TMEM263 TMEM39A TMEM50A TMEM71 TMEM87A TMSB4X TMT1A TMUB2 TMX4 TNFAIP2 TNFAIP3 TNFRSF10C TNFRSF13B TNFRSF14 TNFRSF17 TNFRSF1A TNFRSF1B TNFSF10 TNFSF13B TNIK TNIP1 TNKS TNRC6A TNRC6B TOB1 TOLLIP TOM1 TOMM7 TOPORS TOR1AIP1 TOX4 TP53INP1 TPD52 TPD52L2 TPI1 TPM3 TPM4 TPP1 TPP2 TPR TPT1 TRA2B TRAF3 TRAFD1 TRAM1 TRAM2 TRANK1 TRAPPC1 TREM1 TRIM21 TRIM22 TRIM24 TRIM25 TRIM69 TRIM8 TRIOBP TRIR TSC22D3 TSC22D4 TSEN34 TSLIG1 TSLIG3A TSPAN14 TSPO TSTD1 TTC17 TTC3 TUBA1A TUBA1B TUBA4A TUBB TUBB4B TUG1 TUT7 TWF2 TXN TXNDC11 TXNDC15 TXNIP TXNRD1 TYK2 TYMP TYROBP TZMP1 UAP1 UBA1 UBA5 UBA52 UBAC2 UBALD2 UBC UBE2B UBE2D1 UBE2D3 UBE2E1 UBE2G1 UBE2J1 UBE2K UBE2L6 UBE2Q2 UBE2R2 UBL5 UBLCP1 UBN1 UBR1 UBR2 UBR5 UBXN1 UBXN11 UBXN2B UBXN4 UFM1 UGP2 UHRF2 UIMC1 UNC119 UNC13D UNC93B1 UPF2 UPP1 UQCR11 UQCRH UQCRQ USB1 USF2 USO1 USP1 USP10 USP14 USP15 USP16 USP24 USP32 USP4 USP47 USP48 USP8 USP9X UTP3 UTRN UVRAG VAMP2 VAMP3 VAMP5 VAMP8 VAPA VASP VCAN VCL VCP VCPIP1 VDAC1 VEZF1 VEZT VIM VMP1 VNN2 VOPP1 VPS13A VPS13B VPS26A VPS28 VPS29 VPS35 VPS4B VSIR VTI1A WAC WAPL WARS1 WAS WASF2 WASHC2C WASHC3 WASHC4 WBP11 WBP2 WDFY3 WDR1 WDR26 WDR33 WDR45B WDR70 WDR82 WIPF1 WIPI1 WNK1 WSB1 WWOX XAF1 XBP1 XPC XPO6 XRCC5 XRN2 XRRA1 YBX1 YBX3 YIF1A YIF1B YIPF3 YLPM1 YME1L1 YPEL3 YPEL5 YTHDC1 YTHDC2 YWHAB YWHAE YWHAG YWHAH YWHAZ YY1 ZBED11 ZBP1 ZBTB20 ZBTB38 ZBTB7A ZC3H15 ZCCHC7 ZDHHC12 ZDHHC18 ZDHHC7 ZEB1 ZEB2 ZFAND3 ZFAND5 ZFP36 ZFP36L1 ZFP36L2 ZFYVE16 ZMAT2 ZMIZ1 ZMYND8 ZNF106 ZNF207 ZNF217 ZNF24 ZNF267 ZNF276 ZNF281 ZNF33A ZNF385A ZNF394 ZNF467 ZNF593 ZNF644 ZNF706 ZNFX1 ZNG1E ZNRD2 ZRANB2 ZRSR2 ZYX

Column: 42003_2024_7289_MOESM4_ESM.xlsx-Fig_1c_8_xls-names
Genes (1050): ABCC3 ABCF1 ABHD5 ABI3 ABRACL ABTB1 ACAP1 ACRBP ACSL1 ACTB ACTN1 ADI1 ADIPOR1 AGPAT1 AHCTF1 AHNAK AIMP1 AK2 AKAP19 AKIRIN2 ALOX12 AMD1 ANAPC16 ANAPC5 ANKRD11 ANKRD28 ANO6 ANP32E ANXA1 ANXA2 ANXA6 AP1S2 AP2M1 APOBEC3A APOBEC3C APOBEC3G APOL3 APP APRT ARAP1 ARF1 ARF4 ARGLU1 ARHGAP18 ARHGAP21 ARHGAP6 ARL4C ARPC1B ARPC3 ARPC5 ARRB1 ASAH1 ASAP1 ATE1 ATF4 ATM ATOSB ATP2A3 ATP5F1A ATP5F1B ATP5F1D ATP5IF1 ATP5MC1 ATP5MC2 ATP5MC3 ATP5ME ATP5MF ATP5MG ATP5MK ATP5PB ATP5PD ATP5PF ATP5PO ATP6V1D BANF1 BBLN BCCIP BCL2L1 BCL6 BEND2 BEST1 BEX3 BIN2 BIRC3 BLOC1S6 BMP2K BNIP2 BNIP3L BRD3 BRD8 BTF3 BTG2 BTK BUB3 C12orf57 C19orf53 C1QBP C9orf72 C9orf78 CA2 CACYBP CALM3 CALR CAMTA1 CAP1 CAPN1 CAPN2 CAPZA2 CARD19 CAVIN2 CCDC12 CCDC85B CCDC92 CCL4 CCND3 CCNG1 CCNY CCT3 CCT4 CCT7 CD14 CD151 CD2 CD226 CD247 CD36 CD37 CD3D CD3E CD3G CD48 CD52 CD53 CD69 CD7 CD74 CD79B CD81 CD82 CD9 CD99 CDK2AP2 CDKN1A CDKN1B CDKN2D CHCHD10 CHCHD2 CHI3L1 CIAO2A CIAO2B CIB1 CLCN3 CLDN5 CLEC1B CLEC2D CLIC4 CLU CMC1 CMIP CMPK1 CMTM2 CMTM5 CMTM6 CNST COMMD6 COPS5 COPS6 COPS9 CORO1A CORO1C COX14 COX20 COX4I1 COX5A COX6A1 COX6C COX7A2 COX7A2L COX7C COX8A CPEB4 CPPED1 CPQ CREB5 CREBRF CSF3R CST7 CSTB CTDSPL CTSA CTSC CTSW CTTN CUTA CUX1 CWC15 CWF19L2 CX3CR1 CXCL5 CXCL8 CXCR2 CYB5R1 CYB5R3 CYBB CYCS CYRIA DAB2 DAP DAPP1 DBI DCXR DDIT3 DDT DDX18 DDX24 DDX27 DDX5 DENR DERA DGKD DGUOK DIAPH1 DICER1 DMTN DNAJB6 DNAJC19 DNM3 DOK2 DPP7 DPY30 DPYD DUSP1 DUSP22 DYNLL1 E2F3 ECH1 EDF1 EEF1A1 EEF1B2 EEF1D EEF2 EHD1 EIF2AK1 EIF3A EIF3D EIF3E EIF3F EIF3G EIF3H EIF3K EIF4A2 EIF4G2 EIF4G3 EIF5B ELF1 ELK3 ELOVL7 EMB EMC3 EMC4 EML4 ENDOD1 ENKUR EPRS1 ERGIC1 ERH ESAM ETFA ETS1 EVL EZR F11R F13A1 F2R FAM107B FAM110A FAM32A FAU FAXDC2 FBL FBRS FCGR3B FCGRT FCMR FDFT1 FERMT3 FFAR2 FGFBP2 FKBP2 FKBP8 FLI1 FLNA FLOT1 FNBP4 FNDC3B FOLR3 FOS FOXO3 FOXP1 FPR1 FRMD3 FRMD4B FTH1 FYB1 G0S2 GABARAPL1 GADD45A GADD45GIP1 GAPT GAS2L1 GBP4 GFI1B GIMAP1 GIMAP4 GIMAP7 GLUL GMPR GNAQ GNAS GNAZ GNB5 GNG11 GNG5 GNLY GOLGA2 GP1BA GP6 GP9 GPX1 GPX4 GRAP2 GSN GSTK1 GSTO1 GSTP1 GTF3A GTPBP2 GUCY1A1 GUCY1B1 GYPC GZMA GZMB GZMH GZMM H1-10 H1-2 H1-3 H1-4 H2AC6 H2AJ H2AZ1 H2AZ2 H2BC21 H3-3A H3-3B H3C10 H4C3 HACD4 HAX1 HBA1 HBA2 HBB HCST HDGF HEMGN HEXIM1 HIGD2A HINT1 HIPK2 HK1 HLA-B HLA-DMA HLA-DMB HLA-DPA1 HLA-DPB1 HLA-DQA1 HLA-DQA2 HLA-DQB1 HLA-DRA HLA-E HMG20B HMGB1 HMGB2 HMGN3 HNRNPA1 HNRNPA3 HNRNPD HNRNPDL HNRNPF HNRNPH1 HNRNPL HNRNPM HNRNPUL1 HSP90AA1 HSP90AB1 HSP90B1 HSPA8 HSPE1 ICAM1 ICAM2 ID2 IER3 IER5 IFI27L2 IFITM1 IFNGR1 IFRD1 IGF2BP3 IKZF3 IL1RN IL2RG IL32 IL6ST IL7R ILF2 ILF3 ILK IMP3 INAFM2 INSIG1 IQGAP2 ISCA1 ITFG1 ITGA2B ITGB1 ITGB3 ITGB5 ITM2B ITPR2 ITPRID2 JARID2 JTB JUN KARS1 KAT6A KCTD20 KDM2A KIAA0232 KIAA0513 KIF2A KLF3 KLRD1 KRT10 KTN1 LAMTOR1 LARS1 LBH LCK LDHB LDLRAP1 LEPROT LEPROTL1 LGALS1 LGALSL LIMD2 LIMS1 LMAN2 LMNA LPAR2 LPAR6 LPP LSM6 LSM7 LSM8 LTB LTBP1 LUC7L3 LY6E LYAR LYL1 LYN LYPLAL1 MACROH2A1 MAGED2 MAP1LC3B2 MAP2K3 MAP3K7CL MAPKAPK2 MAPRE2 MARCHF2 MAX MBNL1 MBP MCTP1 MCUB MCUR1 MDH1 MED13L MEPCE METAP2 MFAP3L MFSD1 MGAT4B MGLL MICOS10 MICOS13 MICU1 MINDY1 MKRN1 MLH3 MMD MMRN1 MOB1A MOB1B MPHOSPH8 MPIG6B MPP1 MRFAP1L1 MRPL41 MRPL51 MRPL52 MRPL57 MRPS18B MRPS18C MRPS21 MRPS5 MRPS6 MS4A7 MSN MT-ATP8 MT-CO1 MT-CO3 MT-CYB MT-ND3 MT-ND5 MT-ND6 MT2A MTPN MTURN MX2 MYH9 MYL12A MYL6 MYL9 MYLK MYO9B MZT2B NACA NAMPT NAP1L1 NAPA NCK2 NCOA1 NCOA4 NCOR2 NDFIP1 NDUFA1 NDUFA11 NDUFA12 NDUFA13 NDUFA2 NDUFA3 NDUFA5 NDUFA6 NDUFAB1 NDUFAF3 NDUFB11 NDUFB2 NDUFB3 NDUFB8 NDUFB9 NDUFC2 NDUFS2 NDUFS3 NDUFS6 NEDD8 NEXN NFE2 NFIL3 NFKBIA NHP2 NKG7 NOL7 NOP53 NOP58 NOSIP NPM1 NPTN NR4A2 NRGN NSA2 NT5C3A NUCB2 NUCKS1 NUCLEOLIN NUDC NUDT5 NUMB NUTF2 OAZ1 ODC1 OFD1 OPTN ORAI2 ORMDL1 ORMDL2 OSBPL8 OST4 OSTC OSTF1 P2RX1 PA2G4 PABPC3 PACSIN2 PARP1 PARVB PAXX PCMTD1 PDCD10 PDCD2 PDCD5 PDE5A PDHB PDIA3 PDLIM1 PEBP1 PECAM1 PELI1 PELI2 PF4 PF4V1 PFDN5 PFN1 PGD PGRMC1 PHF20L1 PHKB PIK3IP1 PILRA PIP4K2A PIP4P2 PKM PLA2G12A PLAAT4 PLAC8 PLEK PLEKHO1 PNRC2 POLR2E POLR2J POLR2K POLR2L POMP PPA1 PPBP PPHLN1 PPIA PPIB PPM1A PRDX1 PRDX2 PRDX6 PRF1 PRKAR2B PRKCB PRKCD PRMT2IP PRP4K PRPF40A PRR13 PSMA1 PSMA4 PSMA7 PSMB1 PSMB4 PSMC2 PSMD4 PSMD8 PSME1 PSME2 PSTPIP2 PTCRA PTGS1 PTPN12 PTPN18 PTPRJ PTTG1IP PYHIN1 PYURF QKI R3HDM4 RAB10 RAB11A RAB11FIP1 RAB1B RAB27B RAB29 RAB31 RAB32 RAB37 RAB4A RAB5IF RAB6A RAB8A RABGAP1L RAC1 RAC2 RACK1 RAD23A RAN RAP1B RAP2B RASA3 RASGRP2 RBBP6 RBIS RBM38 RBM39 RBMX RBX1 RDH11 RESF1 REX1BD RGS10 RGS18 RICTOR RILPL2 RIOK3 RIT1 RLIM RNASE6 RNASEH2B RNF11 RNF149 RNF168 RNF24 RNF7 ROCK2 ROMO1 RPL10 RPL10A RPL11 RPL12 RPL13 RPL13A RPL14 RPL15 RPL18 RPL18A RPL19 RPL21 RPL22 RPL22L1 RPL23 RPL23A RPL24 RPL26 RPL27 RPL27A RPL28 RPL29 RPL3 RPL30 RPL31 RPL32 RPL34 RPL35 RPL35A RPL36 RPL36AL RPL37 RPL37A RPL38 RPL39 RPL4 RPL41 RPL5 RPL6 RPL7 RPL7A RPL8 RPL9 RPLP0 RPLP1 RPLP2 RPS10 RPS11 RPS12 RPS13 RPS14 RPS15 RPS15A RPS16 RPS17 RPS18 RPS19 RPS2 RPS20 RPS21 RPS23 RPS24 RPS25 RPS26 RPS27 RPS27A RPS27L RPS28 RPS29 RPS3 RPS3A RPS4X RPS4Y1 RPS5 RPS6 RPS7 RPS8 RPS9 RPSA RSL1D1 RSL24D1 RSU1 RTN3 RTRAF RUFY1 RWDD1 RYBP S100A10 S100A4 SAMD9L SAMHD1 SAT1 SAV1 SBNO2 SCP2 SDHD SEC11C SEC14L1 SEC61B SEC61G SECISBP2 SECTM1 SELENOH SELENOW SELP SEM1 SEMA4D SEPTIN7 SF3B1 SFPQ SH3BGRL SH3BGRL2 SH3BGRL3 SH3KBP1 SIAH2 SIGIRR SKAP2 SLA2 SLAMF7 SLC15A3 SLC25A37 SLC25A6 SLC2A3 SLC38A1 SLC40A1 SLCO3A1 SLFN5 SLIRP SLMAP SMC5 SMDT1 SMIM26 SMIM3 SMOX SNAP23 SNAP29 SNCA SNN SNRNP200 SNRPB SNRPC SNRPD1 SNRPD2 SNRPD3 SNRPE SNRPF SNRPG SNU13 SNX3 SOD1 SOD2 SON SORL1 SP140L SPARC SPCS1 SPCS2 SPI1 SPINT2 SPN SPPL3 SPTBN1 SQSTM1 SRGN SRI SRP14 SRSF1 SRSF10 SRSF11 SRSF3 SRSF7 SRSF8 SSB SSBP1 SSH2 SSNA1 SSR2 SSX2IP ST13 STK17A STK24 STMP1 STOM STON2 STRN4 STX11 STX7 STXBP2 SUB1 SUCLG1 SUMO2 SUPT16H SVIP SYK SYNCRIP SYNE1 SYNE2 SYNRG SYTL1 TAB2 TACC1 TACC3 TAGLN2 TALDO1 TAOK3 TBC1D15 TBCA TBCB TBXAS1 TCEA1 TCF25 TECPR2 TECR TES TGFB1 THBS1 TIMP1 TLE5 TLK1 TLN1 TMBIM1 TMED4 TMEM140 TMEM14B TMEM154 TMEM160 TMEM219 TMEM40 TMEM50A TMEM91 TMOD3 TMPO TMSB10 TMSB4X TNFSF13B TNFSF4 TOLLIP TOMM20 TOMM22 TOMM7 TPM1 TPM3 TPM4 TPST2 TPT1 TRAF3IP3 TRAPPC3L TREM1 TREML1 TRIM58 TSC22D1 TSPAN33 TSTD1 TTC3 TUBA1C TUBA4A TUBB1 TUBB4B TUFM TUT7 TXNL4A U2SURP UBA52 UBA7 UBAC2 UBE2B UBE2E3 UBE2H UBE2I UBE2N UBE2R2 UBL5 UBXN2A UCP2 UFM1 UHMK1 UQCR11 UQCRB UQCRC2 UQCRH UQCRQ URI1 USF2 USP12 USP16 UXS1 VAMP8 VAPA VCL VDAC1 VDAC3 VNN2 WARS1 WBP2 WDR1 WDR83OS WIPF1 WSB1 XBP1 XPNPEP1 XRCC5 YBX3 YIF1B YPEL5 YWHAE YWHAH YWHAZ ZCCHC17 ZCCHC2 ZFAND3 ZFP36 ZMYM2 ZNF185 ZNF217 ZNF24 ZNF438 ZNF467 ZNF516 ZNF655 ZRANB2 ZYX
